Paper: PMC2922104
Gene lists read by software from the paper's tables and supplementary files (Rummagene). Names were converted to human gene symbols, whatever the organism studied; row order is not kept.

Column: v1.xml-Table_1-CCN_nomenclature
Genes (6): CCN3 CCN2 CCN4 CCN6 CCN1 CCN5
